Paper: PMC6819738
Source: Rummagene, which extracts columns of genes from supplementary tables. Genes are given as human symbols even where the study used another organism, and not in the table's order.

Column: mmc1.xlsx-Supplementary_table1-Gene
Caption: associated variants within the known 1916 genes associated with autosomal recessive disorders (Table 1, **Supplementary Table 1**)  Supplementary Table 1Forty events of abnormal splicing and their associated variants within the 1916 genes associated with autosomal recessive disorders. Data on allele frequency were derived from the gnomAD database (https://gnomad.broadinstitute.org). Allele frequency data on samples from individuals originated from Great Britain and Finland were derived from non-Finnish European and Finnish population, respectively
Genes (35): ACADVL, ADCY7, CAD, CCT5, ERCC8, ERLIN2, FOXRED1, GALNS, GBE1, GLE1, GLMN, GTSE1, GUF1, GYG1, KATNIP, LSS, MUTYH, NBAS, NCAPD2, NDUFV1, NIN, PAAF1, RARS2, RNASET2, RUBCN, SNX14, SP110, SUCLA2, TCIRG1, TCTN3, TRAPPC9, TUBGCP3, VARS2, VPS13C, VPS53
